Paper: PMC12602317
Source: Rummagene, which extracts columns of genes from supplementary tables. Genes are given as human symbols even where the study used another organism, and not in the table's order.

Column: 41388_2025_3599_MOESM1_ESM.pdf-3-DEAF1
Genes (19): DROSHA ENSA ESCO1 EXOC2 FLNB FMNL2 FPGS FRMD4A GEM GEMIN4 GMDS GMPR2 GNB1 GPAT4 GPBP1 GTF2IRD1 HDAC9 HGF HIBADH

Column: 41388_2025_3599_MOESM1_ESM.pdf-4-HP1BP3
Genes (18): HSPG2 IMPDH1 L3MBTL3 MAP4K4 MED24 MIA3 MIOS MRPL14 MTMR12 NAP1L4 NAPG NASP NAV2 NBPF12 NDEL1 NDUFV2 NHEJ1 NPM1

Column: 41388_2025_3599_MOESM1_ESM.pdf-5-NR2C2
Genes (20): OPN3 PAQR3 PHC2 PLCG1 PLEKHB2 POLR3G POP1 PPP1R14B PPP1R3B PRKAB2 PROCR PRRC2B R3HDM1 RAC1 RBBP8 RBCK1 RNF41 RYK SDHAF4 SENP2

Column: 41388_2025_3599_MOESM1_ESM.pdf-6-SERF1A
Genes (18): SIL1 SLC35B1 SLC44A1 SLU7 SPG7 ST6GALNAC4 STAMBP STAU2 SUGP2 SUPT6H TFDP1 TMC7 TOP1MT TRA2B TRIO TYW3 UAP1 UPP1

Column: 41388_2025_3599_MOESM1_ESM.pdf-7-UQCRB
Genes (8): USP33 VOPP1 YPEL5 ZBTB44 ZC3H11A ZNF195 ZNF548 ZNF605

Column: 41388_2025_3599_MOESM1_ESM.pdf-8-Gene
Genes (5): FLNB GMPR2 PLEKHB2 PRRC2B SUGP2
